Paper: PMC8105379 (part 3 of 4)
Source: Rummagene, which extracts columns of genes from supplementary tables. Genes are given as human symbols even where the study used another organism, and not in the table's order.

Column: 41467_2021_22627_MOESM6_ESM.xlsx-Fig_6b-Ensembl_gene_id; 41467_2021_22627_MOESM6_ESM.xlsx-Supplementary_Fig_10a-Ensembl_gene_id
Genes (2275): A2M A2ML1 AARD ABCA1 ABCA4 ABCA8 ABCB1 ABCB11 ABCC3 ABCC6 ABCD2 ABLIM3 ACADL ACOT11 ACOT12 ACP3 ACP5 ACSBG1 ACSF2 ACSL4 ACSS1 ACSS3 ACTA2 ACTC1 ACTL8 ACTN2 ADA2 ADAM29 ADAM33 ADAM9 ADAMTS14 ADAMTS15 ADAMTS16 ADAMTS3 ADAMTS4 ADAMTS8 ADAMTS9 ADAMTSL1 ADAMTSL3 ADCY2 ADCY4 ADCYAP1 ADCYAP1R1 ADGRB2 ADGRB3 ADGRE2 ADGRF1 ADGRV1 ADH1C ADH7 ADIRF ADORA1 ADORA2B ADRA1A ADRA1B ADRA1D ADRA2A ADRB2 AEBP1 AGO1 AGPAT2 AGPAT3 AGT AHNAK AHR AK4 AKAP14 AKAP19 AKR1E2 ALCAM ALDH1A2 ALDH1L1 ALDH3B1 ALDOC ALG10B ALK ALOX5 ALPK2 ALPL ALX4 AMBP AMER2 ANGPT1 ANGPT4 ANGPTL1 ANGPTL4 ANKFN1 ANKRD18B ANKRD22 ANKRD30A ANKRD30B ANKRD30BL ANKRD34B ANKRD44 ANKRD45 ANKRD53 ANKRD55 ANKUB1 ANO1 ANO4 ANOS1 ANXA13 APCDD1 APCS APOB APOBEC3B APOBEC3C APOBEC3F APOBEC3G APOC1 APOE APOL1 APOL2 APOL3 APOL4 APOL6 AQP1 AQP4 AQP6 ARAP2 ARHGAP18 ARHGAP20 ARHGAP24 ARHGAP25 ARHGAP30 ARHGAP31 ARHGAP36 ARHGAP42 ARHGEF37 ARHGEF4 ARHGEF6 ARID3A ARID3B ARID3C ARID5B ARL9 ARMC3 ARPC4-TTLL3 ARPIN-AP3S2 ARPP21 ARSF ART3 ARX AS3MT ASIC1 ASPA ASPN ASTN2 ATG9B ATL3 ATOH1 ATP10A ATP10B ATP11C ATP1B2 ATP2A3 ATP2B2 ATP2B3 ATP6V0C ATP6V1B1 ATP8A1 ATP8B1 ATP8B3 AVIL B2M B3GALNT1 B3GALT5 B3GNT8 B3GNT9 B4GALNT3 BAIAP3 BATF2 BBOX1 BCAN BCAS1 BCKDHA BCL11A BCL11B BCL2L14 BCL6 BEND4 BEST1 BGN BHLHE40 BHLHE41 BLID BLVRB BMAL1 BMF BMP2 BMP3 BMP6 BMP7 BMPER BOC BRINP3 BST2 BTLA BTN2A2 BTN3A2 BTN3A3 BTNL9 C10orf67 C11orf87 C11orf96 C12orf42 C13orf42 C16orf54 C16orf82 C16orf89 C18orf32 C1QL1 C1QL3 C1QL4 C1QTNF2 C1QTNF7 C1R C1S C1orf54 C20orf203 C20orf96 C2CD4A C2CD4B C2orf72 C3orf52 C4orf36 C6orf118 C7 C7orf57 C9 CA10 CA12 CA14 CA2 CA3 CA4 CA8 CABP2 CACNA1A CACNA2D3 CACNB2 CACNG5 CACNG8 CADM1 CADM2 CADM3 CADPS2 CALB2 CALCB CALCRL CALHM4 CALN1 CALY CAMK2A CAMK2B CAPG CAPN12 CAPN14 CARD10 CARD16 CARMIL1 CARNS1 CASP1 CASP10 CASP4 CASP7 CASQ2 CASZ1 CATSPERB CATSPERD CBLN2 CBLN4 CBR3 CCBE1 CCDC102A CCDC110 CCDC152 CCDC170 CCDC172 CCDC198 CCDC33 CCDC60 CCDC68 CCDC80 CCDC85A CCDC9B CCIN CCKAR CCKBR CCL25 CCN3 CCN4 CCN5 CCNB3 CCNDBP1 CCNE2 CCR7 CD109 CD163L1 CD180 CD22 CD247 CD28 CD302 CD3G CD4 CD44 CD55 CD58 CD69 CD7 CD82 CD83 CD84 CD86 CD8A CD9 CD96 CD99 CDC14A CDC42EP2 CDC50B CDCA5 CDCA7L CDH1 CDH10 CDH11 CDH12 CDH15 CDH18 CDH19 CDH20 CDH23 CDH3 CDH5 CDH7 CDH8 CDH9 CDHR1 CDKN1A CDKN1C CDKN2A CDKN2B CDKN2C CDX2 CEACAM8 CEBPD CECR2 CELF2 CELF4 CEMIP CENPM CEP135 CER1 CERKL CES1 CFAP107 CFAP126 CFAP157 CFAP20DC CFAP221 CFAP298-TCP10L CFAP52 CFAP54 CFAP58 CFAP65 CFAP74 CFAP99 CFH CFHR1 CFI CFLAR CH25H CHAC1 CHAT CHD5 CHKB CHMP2B CHODL CHRDL1 CHRFAM7A CHRM1 CHRM3 CHRM5 CHRNA2 CHRNA3 CHRNA5 CHRNA6 CHRNA9 CHRNB4 CHST2 CHST3 CHST6 CHST8 CHSY3 CIART CIBAR2 CIITA CILP CIMAP3 CKLF-CMTM1 CLDN1 CLDN11 CLDN16 CLDN19 CLDN5 CLEC2A CLEC2B CLEC2L CLEC3A CLEC4D CLEC4F CLEC7A CLMP CLRN1 CLU CLUL1 CMBL CMKLR2 CMPK2 CNGA3 CNGB1 CNMD CNST CNTN1 CNTN2 CNTN3 CNTN4 CNTN5 CNTN6 CNTNAP4 COBLL1 COL10A1 COL11A1 COL13A1 COL14A1 COL15A1 COL16A1 COL17A1 COL19A1 COL1A1 COL1A2 COL21A1 COL22A1 COL23A1 COL24A1 COL27A1 COL28A1 COL4A3 COL4A4 COL4A5 COL5A1 COL5A3 COL6A2 COL6A3 COL6A6 COL8A2 COL9A1 COL9A3 COLEC10 COMP COPZ2 CORO2A CORO6 COTL1 CP CPA4 CPA5 CPLX1 CPM CPNE2 CPNE4 CPNE5 CPNE8 CPT1A CPXM2 CRABP2 CRH CRHBP CRHR1 CRHR2 CRIPTO CRX CRYAB CRYBA1 CRYM CSF1 CSF2RA CSGALNACT1 CSMD1 CSPG4 CSPG5 CSRNP1 CTNNA3 CTRC CTSO CTSV CTSZ CTXND1 CUBN CX3CL1 CXCL12 CXCL14 CXCL16 CXCL3 CYBRD1 CYGB CYP19A1 CYP1A1 CYP1B1 CYP24A1 CYP26A1 CYP26B1 CYP2J2 CYP39A1 CYP3A5 CYS1 CYSLTR1 DAB2 DACT2 DAW1 DAZL DBH DBX2 DCD DCDC1 DCDC2 DCLK2 DCLK3 DCT DDAH1 DDC DDIT4L DDN DDO DDR1 DDR2 DDTL DDX60 DDX60L DENND1C DENND2C DENND3 DHRS3 DIPK1C DIPK2A DIRAS2 DKK1 DKK3 DLEC1 DLEU7 DLGAP2 DLL3 DLL4 DMD DMKN DMRT1 DMRT3 DNAAF1 DNAH10 DNAH11 DNAH7 DNAI3 DNAJB5 DNASE2 DOCK2 DPEP1 DPP10 DPY19L1 DRC1 DRC3 DRC7 DRD1 DRD2 DRD3 DRD5 DRGX DSC1 DSC2 DTHD1 DTNBP1 DTX3L DUOX1 DUOX2 DUSP10 DUSP2 EBF3 ECHDC2 ECRG4 ECT2L EDN1 EDNRA EDNRB EEF2KMT EFCAB12 EFCC1 EFEMP2 EFHC2 EFHD1 EFNA1 EGFL6 EGFR EGR2 EHD2 EIF2S3B EIF4EBP1 ELAVL4 ELFN2 ELMOD1 ELN EMCN EMILIN1 EMILIN3 EMP1 EMP3 EN1 ENC1 ENG ENKUR ENO3 ENOX2 ENPP2 ENTPD1 ENTPD3 ENTPD8 ENTREP1 EPAS1 EPB41 EPB41L3 EPB41L4A EPCIP EPDR1 EPHA3 EPHA5 EPHA6 EPHA8 EPHX4 EPS8 EPS8L1 EPSTI1 ERAP2 ERBB3 ERBB4 EREG ERG ERN2 ERVW-1 ESCO2 ESR1 ESRP1 ESYT3 ETV1 ETV3L EVA1A EVA1C EYA1 EYA2 EYA4 EYS EZR F10 F11 F13A1 F2 F2RL1 F2RL2 F3 FABP3 FABP4 FABP6 FABP7 FAIM FAM107A FAM110C FAM111A FAM114A1 FAM135B FAM163A FAM163B FAM178B FAM181A FAM181B FAM184B FAM20A FAM216B FAM43A FAM43B FAM50B FAM78B FAM81A FAM81B FAM86B1 FAM86B2 FAM89B FAM9A FAM9B FAM9C FANK1 FAP FAS FAT2 FAXDC2 FBLN5 FBN1 FBXL7 FBXO32 FCGRT FER1L6 FEV FEZF1 FEZF2 FFAR2 FGD5 FGF1 FGF10 FGF11 FGF13 FGF14 FGF18 FGF19 FGF20 FGF23 FGFR3 FGL2 FHAD1 FHL2 FIBIN FIGNL2 FKBP10 FKBP1C FLRT2 FLT1 FLVCR2 FMC1 FMO1 FMO2 FMO4 FN1 FNDC11 FNDC5 FNDC9 FOXA1 FOXA2 FOXB1 FOXF2 FOXG1 FOXJ1 FOXP2 FOXS1 FREM1 FRMD7 FRRS1 FRZB FSIP2 FST FSTL4 FSTL5 FXYD3 FXYD5 FYB2 FZD1 FZD10 FZD5 FZD7 GAB2 GABARAP GABBR2 GABRA1 GABRA3 GABRA5 GABRE GABRG1 GABRG2 GABRP GABRR1 GAD1 GAD2 GALNT17 GALNT5 GALNT6 GALNT9 GALNTL6 GALP GARIN4 GAS6 GAS7 GASK1B GATA3 GATA5 GATM GBGT1 GBP1 GBP2 GBP3 GBP4 GBP5 GC GDA GDF11 GDF3 GDPD2 GEM GFAP GGTA1 GHR GIP GJA1 GJA10 GJB2 GLB1L3 GLDN GLIPR2 GLIS2 GLIS3 GLP1R GLRA1 GLRA3 GMPPB GMPR GNG10 GNG12 GOLGA8N GOLGA8R GOLGA8S GP2 GPC3 GPC5 GPM6A GPNMB GPR139 GPR141 GPR142 GPR149 GPR158 GPR176 GPR20 GPR21 GPR22 GPR26 GPR37L1 GPR39 GPR6 GPR61 GPR68 GPR82 GPR83 GPR85 GPR88 GPRC5A GPRC5C GPRIN3 GRAMD1C GRAMD2B GRB14 GREB1 GREB1L GREM1 GREM2 GRHL2 GRHL3 GRIA2 GRID2 GRIK3 GRIK4 GRIN1 GRIN2B GRIN2D GRM1 GRM2 GRM3 GRM5 GRM6 GRM7 GRM8 GSC GSE1 GSG1 GSG1L GSTA1 GTF2H4 GUCY1A2 GUCY1B1 GXYLT2 H1-0 HAPLN1 HAPLN3 HAS1 HAS2 HAS3 HAVCR2 HCRTR1 HDAC10 HEATR5A HEG1 HEPACAM HERC5 HERC6 HES1 HES5 HEY2 HFE HGF HHLA1 HIC1 HKDC1 HLA-A HLA-B HLA-DPB1 HLA-DRA HLA-E HMCN2 HMGA1 HMOX1 HMX2 HMX3 HNMT HOATZ HOGA1 HOMER3 HOPX HOXA1 HOXA10 HOXA11 HOXA7 HOXB1 HOXB2 HOXB3 HOXB4 HOXB5 HOXB6 HOXC10 HOXC9 HOXD1 HOXD10 HOXD11 HOXD3 HOXD4 HOXD9 HP HPCAL4 HPDL HPR HR HRC HRH1 HS3ST3B1 HS6ST3 HSD11B2 HSD17B2 HSD17B3 HSDL2 HSPA1A HSPA1L HSPA2 HSPB1 HTR1E HTR2A HTR3A HTR7 HTRA1 HVCN1 HYDIN HYLS1 ICAM4 ICOSLG ID1 ID3 ID4 IDO1 IFI16 IFI35 IFI44 IFI44L IFI6 IFIH1 IFIT1 IFIT2 IFIT3 IFITM1 IGDCC3 IGF1 IGF2BP1 IGFBP5 IGFBP7 IGFBPL1 IGFL2 IGFL3 IGFL4 IGFN1 IGSF10 IGSF11 IGSF21 IGSF5 IL10RA IL13RA1 IL16 IL17RC IL1A IL1R1 IL1RAP IL1RAPL1 IL1RAPL2 IL20RA IL32 IL33 IL7 ILDR2 IMPA2 IMPG1 INHA INHBA INHBB INPP4B INPP5D INSC INSL3 INSRR INSYN2A INSYN2B IP6K3 IQGAP2 IQSEC2 IQUB IRAK3 IRF5 IRF6 IRS2 IRX3 ISL1 ISLR ISM2 ITGA11 ITGA9 ITGB4 ITGB5 ITGB6 ITGB8 ITGBL1 ITIH5 ITK ITM2A ITM2C ITPKB ITPR2 ITPRID1 ITPRIP ITPRIPL2 JADE2 JAKMIP3 JCAD JHY KANK2 KANK4 KASH5 KBTBD12 KCNAB1 KCNB2 KCNC2 KCND1 KCNE1 KCNE4 KCNE5 KCNF1 KCNG4 KCNH2 KCNH6 KCNH7 KCNJ10 KCNJ12 KCNJ13 KCNJ16 KCNJ2 KCNJ5 KCNJ8 KCNK1 KCNK12 KCNK17 KCNK4 KCNK5 KCNK6 KCNK9 KCNMB2 KCNN3 KCNQ3 KCNQ4 KCNQ5 KCNS1 KCNS2 KCNS3 KCNV1 KCP KCTD12 KCTD16 KCTD4 KDELR3 KIAA0040 KIAA0319 KIAA2012 KIF26A KIRREL3 KL KLB KLF2 KLF4 KLF5 KLF9 KLHL35 KLK6 KLRK1 KMT5C KRT17 KRT8 KRT9 KRTAP5-4 L3HYPDH L3MBTL4 LAIR1 LAMA2 LAMA3 LAMA4 LAMB2 LAMB3 LAMP5 LAPTM5 LCN9 LCNL1 LDB2 LDB3 LEFTY1 LFNG LGALS1 LGALS3 LGI1 LGI3 LGI4 LGR5 LHFPL3 LHFPL6 LHX8 LIF LIFR LILRA5 LIMCH1 LIMK1 LIN28A LIN28B LINGO2 LIPG LIPH LITAF LIX1 LKAAEAR1 LMO1 LMO2 LMX1A LNX1 LOC124903372 LOC400499 LOX LPAR1 LPAR3 LPAR4 LPIN3 LPL LRAT LRFN2 LRFN5 LRIG1 LRIG3 LRP4 LRRC17 LRRC2 LRRC32 LRRC52 LRRC53 LRRC55 LRRC75A LRRC8E LRRCC1 LRRK1 LRRK2 LRRN2 LRRTM1 LRRTM2 LRRTM3 LRTM1 LTBP1 LTBP2 LTBP3 LTBP4 LTBR LUM LUZP2 LY6H LYLDT1 LYPD1 LYPD6 LYPD6B MAB21L1 MAB21L2 MACC1 MAEL MAFA MAFB MAG MAGEA11 MAGEL2 MAGT1 MAK MAL2 MALL MALT1 MAML2 MAMLD1 MAN1C1 MAOB MAP3K13 MAP3K19 MAP3K21 MAP3K8 MAP6D1 MAP7 MARCHF1 MARCHF3 MARVELD3 MASP1 MAST4 MBNL3 MBOAT1 MC2R MC4R MCAM MCF2 MCOLN2 MCOLN3 MCRIP1 MCTP2 MCUB MDFI MDFIC MDP1 MEFV MEGF10 MEGF11 MEGF6 MELTF MEOX1 MESP1 MEST MFAP2 MFAP4 MFGE8 MFNG MGAM2 MGAT4C MGLL MGP MICAL2 MID1IP1 MID2 MIF MINAR2 MITF MKX MLC1 MLN MLXIPL MME MMP1 MMP14 MMRN2 MNS1 MOGAT3 MORN5 MOV10L1 MOXD1 MPPED2 MPZ MR1 MRC2 MRGPRX3 MRO MRPL12 MS4A10 MS4A4E MSC MSR1 MSX1 MSX2 MT3 MTARC2 MTMR7 MTNR1B MTTP MTUS1 MTUS2 MUC19 MUC3A MX1 MXRA5 MYBL1 MYBPC2 MYBPH MYBPHL MYCN MYCT1 MYL1 MYL11 MYLK3 MYO15B MYO16 MYO1E MYO3A MYO3B MYO5B MYO5C MYO7B MYOCD MYOZ1 MYOZ3 N4BP2L1 NAALADL1 NACC2 NADK2 NALCN NANOG NANOS3 NAT16 NAV2 NBPF4 NCOA3 NDP NDST3 NDST4 NDUFB8 NECAB1 NEFM NEK6 NEURL1 NEUROD1 NEUROD2 NEUROD4 NEUROD6 NEUROG1 NEUROG2 NFATC1 NFATC4 NFIA NFIB NFIC NFIX NGB NGFR NHLH1 NHLH2 NHLRC1 NHLRC4 NHSL2 NIBAN1 NIPAL2 NKAIN3 NKD2 NKX1-1 NKX1-2 NKX2-2 NKX2-5 NKX3-2 NKX6-3 NLRC5 NMB NMBR NMI NMNAT3 NMS NOS1 NOS1AP NOS3 NOTCH1 NOTCH3 NOTUM NPAP1 NPAS2 NPAS3 NPC1L1 NPFFR1 NPIPA8 NPPA NPPB NPR1 NPR2 NPY NPY1R NPY2R NPY5R NQO1 NR1H4 NR1I3 NR2F1 NR3C2 NR4A1 NR4A3 NR5A2 NR6A1 NRG4 NRIP1 NRIP3 NRK NSG2 NSUN7 NT5C1A NTM NTN1 NTNG1 NTRK1 NTRK2 NTRK3 NTSR1 NUGGC NUPR1 NWD1 NXF3 NXPH1 NXPH2 NXPH4 NYNRIN OAS1 OBSCN ODAD2 ODAPH OGN OLFM4 OLFML1 OLFML2A OLIG1 OLIG2 OMD OMG OMP ONECUT1 ONECUT2 ONECUT3 OPCML OPN1SW OPN5 OPRK1 OPRM1 OR1F1 OR52N4 OSBPL10 OSMR OSR1 OSR2 OTOGL OTOL1 P2RX3 P2RX7 P2RY1 P2RY14 P4HA1 PABPC4L PACRG PACSIN1 PACSIN3 PADI2 PAH PALM3 PALMD PAM PAMR1 PAPLN PAPSS2 PAQR9 PARD3B PARP12 PARP14 PARP9 PARVA PARVG PATJ PAX8 PBXIP1 PCBP3 PCBP4 PCDH10 PCDH17 PCDH18 PCDH8 PCDH9 PCDHA11 PCDHB1 PCDHB8 PCED1B PCGF5 PCK1 PCK2 PCLAF PCOLCE2 PCP4 PCP4L1 PCSK1 PCSK2 PDE1A PDE3A PDE4A PDE4B PDE4D PDE6A PDE6B PDE7B PDE8B PDGFC PDGFD PDGFRB PDGFRL PDIA2 PDIA5 PDK4 PDLIM3 PDXP PDZRN3 PEA15 PEG3 PENK PET100 PET117 PEX5L PGCKA1 PGM5 PHEX PHF21B PHF24 PHGDH PHOX2A PHOX2B PI15 PID1 PIGR PIP5K1B PIRT PITPNM3 PIWIL1 PKD2L1 PLA2G3 PLA2G4A PLA2G7 PLA2R1 PLAAT4 PLAAT5 PLAC9 PLAT PLB1 PLCE1 PLCXD3 PLD5 PLEK2 PLEKHA2 PLEKHA4 PLEKHA6 PLEKHA7 PLEKHG1 PLEKHG4B PLEKHG5 PLEKHH2 PLOD2 PLP1 PLP2 PLPP3 PLPPR4 PLPPR5 PLSCR3 PLSCR4 PLTP PLXDC1 PLXDC2 PLXNB3 PLXNC1 PMEL PMF1-BGLAP PMFBP1 PMP2 PMP22 PNCK PNMA5 PNOC PNP PODN PODXL POGLUT3 POSTN POU2F3 POU3F3 POU4F1 POU4F2 POU5F1B PPARGC1A PPFIBP2 PPIC PPP1R14A PPP1R1B PPP1R3B PPP1R3C PPP1R42 PRB2 PRCD PRDM8 PRELID2 PRELP PRICKLE2 PRKG1 PRKG2 PRLR PRMT8 PRND PROC PROCA1 PROCR PRODH PROKR1 PROM1 PROX2 PRR16 PRR27 PRR5L PRRG3 PRRG4 PRRX1 PRRX2 PRSS12 PRTFDC1 PRTG PSD4 PSG2 PSMB8 PSMB9 PSORS1C1 PSRC1 PSTPIP1 PTCHD1 PTER PTGDR2 PTGDS PTGER2 PTGER3 PTGER4 PTGFR PTGFRN PTGS1 PTGS2 PTH1R PTH2R PTHLH PTK7 PTN PTPRH PTPRK PTPRM PTPRR PTX3 PXDC1 PYCARD PYGM QKI QPRT RAB20 RAB27B RAB29 RAB31 RAMP3 RANBP3L RARA RARB RASD1 RASD2 RASGRF2 RASGRP1 RASGRP3 RASL11B RASSF10 RASSF9 RAX RBM24 RBM43 RBM46 RBM47 RBP1 RCAN1 RCOR2 RDH10 RELN REM2 RERG RET REV3L RFPL1 RFTN2 RFX4 RFX8 RGCC RGS13 RGS6 RHCG RHD RHOD RHOH RHOJ RHPN2 RIIAD1 RILPL2 RIOX2 RIPOR2 RIPOR3 RIPPLY3 RIT2 RNASEL RND2 RNF128 RNF133 RNF144B RNF148 RNF182 RNF222 ROR2 RORB ROS1 RP1L1 RPE65 RPH3A RPH3AL RPL17 RPL17-C18orf32 RPL26 RPRML RPS10-NUDT3 RRAGD RREB1 RSPH1 RSPO1 RTN4RL1 RTP5 RUNX1 RUNX2 RUSC1 RXRG RYR2 S100A16 S100B S1PR1 S1PR3 S1PR5 SACK1H SAG SALL4 SAMD13 SAMD4A SAMD5 SAMD9 SAMD9L SAMSN1 SARDH SATL1 SBK2 SBK3 SBSPON SCARA3 SCD5 SCG5 SCGB3A2 SCIMP SCIN SCML4 SCN11A SCN1A SCN2A SCN4A SCN4B SCN9A SCNN1G SCPEP1 SCRT2 SCUBE1 SCUBE2 SEC14L2 SEC14L5 SEC24D SEL1L3 SELENBP1 SELENOP SELL SEMA3A SEMA3D SEMA3G SEMA5A SEMA5B SEMA6D SERF1A SERPINA1 SERPINA5 SERPINA9 SERPINB6 SERPINB9 SERPINF2 SERPING1 SERPINI1 SERPINI2 SERTM1 SFRP4 SFRP5 SFTPD SFXN5 SGCD SGCG SGCZ SGMS2 SH2D2A SH2D3A SH3RF2 SH3TC1 SHCBP1 SHE SHFL SHISA4 SHISAL2A SHOX SIAH3 SIDT1 SIGIRR SIM1 SINHCAF SIPA1L1 SIT1 SKAP1 SKAP2 SLC10A4 SLC11A1 SLC12A1 SLC12A8 SLC13A1 SLC13A5 SLC14A1 SLC15A1 SLC15A2 SLC16A12 SLC16A4 SLC17A8 SLC18A1 SLC18A2 SLC18A3 SLC18B1 SLC1A3 SLC22A23 SLC22A31 SLC22A4 SLC22A5 SLC22A6 SLC22A9 SLC24A2 SLC24A5 SLC25A18 SLC25A43 SLC25A45 SLC25A48 SLC26A7 SLC28A2 SLC2A10 SLC2A12 SLC2A13 SLC2A5 SLC30A10 SLC30A2 SLC30A3 SLC32A1 SLC34A2 SLC35D2 SLC35F4 SLC39A12 SLC44A1 SLC47A1 SLC47A2 SLC4A10 SLC4A11 SLC4A4 SLC51B SLC52A1 SLC52A3 SLC5A2 SLC5A5 SLC5A7 SLC6A1 SLC6A11 SLC6A18 SLC6A2 SLC6A3 SLC7A10 SLC7A7 SLC8A2 SLC9A9 SLC9C2 SLCO1C1 SLCO2A1 SLFN11 SLFN12L SLITRK2 SLITRK3 SLITRK6 SLN SLX1A SMAD6 SMAD9 SMAGP SMCO3 SMIM1 SMIM34 SMN1 SMOC2 SNAI1 SNAI2 SNCG SNTG1 SOCS2 SOCS3 SORCS2 SOSTDC1 SOWAHA SOX10 SOX13 SOX18 SOX2 SOX6 SOX9 SP110 SP9 SPAG1 SPAG6 SPARC SPARCL1 SPATA18 SPATA31E1 SPATA4 SPATA6L SPATS2L SPDYE1 SPDYE3 SPEF1 SPHK1 SPHK2 SPHKAP SPINK5 SPINK9 SPINT1 SPMIP2 SPN SPNS3 SPOCK2 SPRN SPSB4 SPTB SPTBN4 SPTLC3 SRL SRPX2 SRXN1 SSC4D SSPN SSTR1 SSTR5 ST18 ST3GAL1 ST6GAL1 ST6GALNAC5 ST8SIA4 ST8SIA5 ST8SIA6 STAR STARD13 STARD8 STAT1 STAT3 STAT5A STC2 STEAP1 STEAP2 STEAP3 STEAP4 STING1 STMND1 STOM STOML3 STON1 STRIT1 STX3 STXBP6 STYK1 SULF1 SULT1B1 SULT1C2 SULT1C4 SULT1E1 SUSD2 SV2C SYBU SYN2 SYNC SYNE1 SYNE3 SYNE4 SYNM SYNPO SYNPO2 SYNPR SYPL2 SYT12 SYT13 SYTL2 SYTL4 SYTL5 TAC1 TAC3 TACR1 TACR3 TAFA1 TAFA2 TAFA4 TAGLN3 TANC1 TAP1 TAPBP TBX1 TBX2 TBX20 TBX3 TC2N TCEAL7 TCF15 TCF19 TCF21 TCF7L1 TDRD15 TDRD6 TECRL TEKT5 TENM1 TENM2 TEX11 TF TFAP2A TFAP2C TFAP2E TFEB TG TGFB1 TGFB1I1 TGFB2 TGFBI THBD THBS1 THBS2 THEMIS2 THRB THSD4 TICAM1 TIE1 TIMP4 TJP3 TKTL1 TKTL2 TLCD3B TLE2 TLL2 TLR10 TLR2 TLR3 TLR4 TLX3 TM4SF1 TM4SF4 TM6SF2 TMC1 TMC2 TMC3 TMCO4 TMEFF1 TMEM100 TMEM108 TMEM117 TMEM119 TMEM132B TMEM132C TMEM132E TMEM144 TMEM163 TMEM176A TMEM176B TMEM212 TMEM215 TMEM217 TMEM220 TMEM221 TMEM229B TMEM239 TMEM26 TMEM263 TMEM266 TMEM271 TMEM273 TMEM278 TMEM86A TMEM88 TMIE TMIGD3 TMPRSS13 TMPRSS15 TMPRSS2 TMPRSS5 TMPRSS6 TMPRSS7 TMT1A TNFAIP6 TNFRSF10A TNFRSF11B TNFRSF1A TNFRSF25 TNFRSF9 TNFSF10 TNIP3 TNMD TNNI2 TNNT2 TNS2 TOGARAM2 TOX TP73 TPBG TPD52 TPD52L1 TPO TPPP3 TRADD TRAF3IP2 TRAM2 TRANK1 TRAPPC5 TREM1 TRH TRHR TRIM17 TRIM22 TRIM25 TRIM38 TRIM47 TRIM48 TRIM5 TRIM55 TRIM56 TRIM58 TRIM7 TRIM71 TRIM9 TRIML2 TRMT9B TRPC3 TRPC5OS TRPM2 TRPM3 TRPM5 TRPM6 TSGA13 TSHZ3 TSPO TSPYL5 TTC22 TTC4 TTC6 TTLL6 TTPA TTYH1 TTYH2 TUB TUBB3 TULP2 TUNAR TUSC1 TVP23A TWIST1 TXLNB TYMS TYRP1 UAP1L1 UBA7 UGT8 UNC13B UNC13C UNC5A UNC93B1 USP2 USP6 UST UTS2 UTS2R VASN VAT1L VAV2 VAV3 VAX1 VAX2 VCAM1 VCAN VDR VEGFB VEPH1 VGLL2 VIM VIT VKORC1 VSIG1 VSNL1 VSTM1 VWA1 VWA3A VWA3B VWA5B1 VWC2 WBP2NL WDR38 WDR49 WDR7 WDR93 WFDC1 WFDC2 WFIKKN1 WFIKKN2 WIF1 WLS WNT10B WNT11 WNT2 WNT4 WNT7A WNT7B WNT9B WSCD2 WT1 WWC1 WWTR1 XAF1 XKR7 YBX2 ZAR1 ZBP1 ZBTB38 ZBTB8B ZC2HC1C ZCCHC24 ZDHHC23 ZFHX4 ZFP36L2 ZHX2 ZIC1 ZIC4 ZMYND15 ZNF233 ZNF365 ZNF385B ZNF385C ZNF385D ZNF391 ZNF469 ZNF474 ZNF492 ZNF521 ZNF703 ZNF747 ZNF804B ZNF860 ZPLD1 ZYG11A
